Paper: PMC3016296
Gene lists read by software from the paper's tables and supplementary files (Rummagene). Names were converted to human gene symbols, whatever the organism studied; row order is not kept.

Column: 1471-2407-10-691.nxml--Gene
Caption: Table **6**  ReproduciblyATP5EBGNFAPGADD45BGPX1INHBAMK167MYBL2PGK1UBBVDAC2MYC
Genes (11): ATP5F1E, BGN, FAP, GADD45B, GPX1, INHBA, MYBL2, MYC, PGK1, UBB, VDAC2

Column: 1471-2407-10-691-S2.XLSX-Sheet1-Gene; 1471-2407-10-691-S1.XLSX-Sheet1-Gene
Caption: primer-design module. Where possible, TaqMan assays were designed to span introns (ATP5E, BGN, MK167, MYBL**2**)  Additional file 2Amplicon sequences. Listed are the amplicon length and sequence for each gene assay  Click here for file
Genes (12): ACTB, ATP5F1E, BGN, FAP, GADD45B, GPX1, INHBA, MYBL2, MYC, PGK1, UBB, VDAC2
